Paper: PMC10662523
Source: Rummagene, which extracts columns of genes from supplementary tables. Genes are given as human symbols even where the study used another organism, and not in the table's order.

Column: Table_1.DOCX-0-mRNA
Caption: (ERK1, ERK2, PIK3R1, AKT1, c-kit, and KITLG), and oocyte secreted factors (GDF9 and BMP15). **Supplementary Table 1**  Click here for additional data file
Genes (15): GCLC AKT1 PTX3 NQO1 GDF9 BMP15 PCNA KITLG GAPDH MAPK3 HMOX1 BCL2L1 BAX MAPK1 CD44
